Gene lists read by software from the paper's tables and supplementary files (Rummagene). Names were converted to human gene symbols, whatever the organism studied; row order is not kept.

Genes (14): ANGPT1 CALCRL CCNB2 CDC20 CENPF COL3A1 EDN1 KIF20A NEK2 PECAM1 PRC1 SFTPD TOP2A TPX2
Column: jtd-12-05-1917.nxml--Node_1
Caption: of each node in this co-expression network were calculated by cytoHubba (Figure 5 and **Table S7**)  The value of each nodes of TF-miRNA-gene network calculated by cytoHubbaNEDD4LLDLRPHACTR2MSRB3GHRhsa-miR-6838-5phsa-let-7e-5pPLSCR4hsa-miR-17-5pSP1hsa-miR-216a-3phsa-miR-25-3pTSPAN18EPB41L2FBXO32NPNTSTARD13SULF1hsa-let-7d-5phsa-miR-93-5pCACNA2D2hsa-miR-92b-3phsa-miR-92a-3phsa-miR-106a-5phsa-miR-130a-3phsa-miR-506-3pFZD4SPOCK2hsa-let-7b-5phsa-miR-20a-5phsa-miR-202-5pDPYSL2MMEhsa-let-7a-5phsa-miR-145-5phsa-miR-20b-5pTACC1MMP9NFKB1RELAHMGB3KLF6hsa-miR-130b-3pTGFBR3MYADMHEG1hsa-miR-206TP53VGLL3TGFBR2FOSBCYBRD1hsa-miR-182-5phsa-miR-96-5pPTPRBhsa-miR-381-3phsa-miR-23chsa-miR-130a-5pKLF4E2F1EML1hsa-miR-363-3pPRICKLE2AFF3JUNPDK4TFAP2AMYH10hsa-miR-152-3phsa-miR-27a-3phsa-miR-320bSESN1hsa-miR-424-5phsa-miR-519d-3phsa-miR-1271-5pPPARGhsa-miR-129-5pTMOD1hsa-miR-301b-3pAURKAhsa-miR-301a-3phsa-miR-139-5phsa-miR-300hsa-miR-371a-5phsa-miR-149-5phsa-miR-22-3pSELECOL1A1PPARAERGETS1ID1hsa-let-7i-5pWASF3hsa-miR-326FGD5hsa-miR-148a-3pNTN4hsa-miR-377-3phsa-miR-199b-5phsa-miR-29a-3pSLIT2hsa-miR-195-5phsa-miR-4262hsa-miR-9-5phsa-miR-181a-5pVWFLPLTYMSSIRT1HDAC1STAT6FRAS1ACVRL1OLR1PAPSS2HEY1hsa-miR-5195-3phsa-miR-27b-3phsa-miR-342-3phsa-miR-454-3phsa-miR-31-5phsa-miR-148b-3phsa-miR-144-3phsa-miR-29b-3phsa-miR-15b-5phsa-miR-520d-3phsa-miR-181b-5phsa-miR-199a-5phsa-miR-26a-5pSLC50A1CAV1FOSSPP1CATYBX1LYVE1GATA2DUSP1RUNX1SLC2A1SLC6A4HPGDhsa-let-7c-5phsa-miR-4458hsa-miR-3064-5pCBX7hsa-miR-34a-5phsa-miR-6504-5pPSAT1hsa-miR-103a-3pSEMA6Ahsa-miR-330-3phsa-miR-3666CD34hsa-let-7g-5phsa-miR-331-3phsa-miR-200c-3phsa-miR-23b-3phsa-miR-4782-3phsa-miR-497-5phsa-miR-29c-3pPID1EPCAMEDN1NQO1NFE2L2SRFTFCP2TIMP3ATF3SMAD4PPARDRNF144BTBX3MS4A2hsa-miR-4319hsa-miR-876-5pCSRNP1hsa-miR-106b-5pADARB1hsa-miR-200a-3pFERMT2hsa-miR-125b-5phsa-miR-4465hsa-miR-32-5phsa-miR-129-2-3phsa-miR-410-3pKIAA1324LNEDD9hsa-miR-204-5pSLIT3hsa-miR-132-3phsa-miR-526b-3phsa-miR-431-5pAGERMYL9GKN2MMP12TOP2AA2MFABP4CD36GATA6HOXA9CDH3ELF3MMP11PRC1SP2SASH1NR2F2hsa-miR-193a-3pSPTBN1EPAS1HDAC5hsa-miR-125a-5phsa-miR-330-5pFLRT3ANKRD29FBLN5hsa-miR-296-3phsa-miR-136-5phsa-miR-133bhsa-miR-98-5phsa-miR-24-3pGOLM1hsa-miR-1197hsa-miR-582-5phsa-miR-16-5phsa-miR-489-3phsa-miR-520c-3pZFP36DACH1MSR1CA2DCNHBBCDC20COL10A1ANKRD1CRYABSFNCCNB2ECT2CDCA7ETV4ADH1APECAM1ACADLCDH5ICAM2ADAMTS1SLC7A5MAOBCES1SLC39A8SLC19A3WIF1EDNRBMMRN1hsa-miR-373-3pRRAShsa-miR-15a-5phsa-miR-1224-5pRHOJhsa-miR-374c-5phsa-miR-150-5phsa-let-7f-5pGRK5hsa-miR-429hsa-miR-7-5phsa-miR-320dTCF21hsa-miR-503-5phsa-miR-211-5pSEMA5Ahsa-miR-374b-5pZNF385Bhsa-miR-3681-3p

Genes (15): AURKA CCNB2 CDC20 CDH5 CENPF COL1A1 DMBT1 EDNRB NEK2 PRC1 RAMP2 RAMP3 SFTPC TEK TPX2
Column: jtd-12-05-1917.nxml--Node_2

Genes (29): ATF3 E2F1 ELF3 ERG ETS1 GATA2 GATA6 HDAC1 HDAC5 HOXA9 JUN NFE2L2 NFKB1 NR2F2 POU3F2 PPARA PPARD PPARG RELA RUNX1 SIRT1 SMAD4 SP1 SP2 SRF STAT6 TFCP2 TP53 YBX1
Column: jtd-12-05-1917.nxml--TF

Genes (163): A2M ACADL ACVRL1 ADAMTS1 ADARB1 ADH1A AFF3 AGER ANKRD1 ANKRD29 ATF3 AURKA CA2 CACNA2D2 CAT CAV1 CBX7 CCNB2 CD34 CD36 CDC20 CDCA7 CDH3 CDH5 CES1 COL10A1 COL1A1 CRYAB CSRNP1 CYBRD1 DACH1 DCN DPYSL2 DUSP1 E2F1 ECT2 EDN1 EDNRB ELAPOR2 ELF3 EML1 EPAS1 EPB41L2 EPCAM ERG ETS1 ETV4 FABP4 FBLN5 FBXO32 FERMT2 FGD5 FLRT3 FOS FOSB FRAS1 FZD4 GATA2 GATA6 GHR GKN2 GOLM1 GRK5 HBB HDAC1 HDAC5 HEG1 HEY1 HMGB3 HOXA9 HPGD ICAM2 ID1 JUN KLF4 KLF6 LDLR LPL LYVE1 MAOB MME MMP11 MMP12 MMP9 MMRN1 MS4A2 MSR1 MSRB3 MYADM MYH10 MYL9 NEDD4L NEDD9 NFE2L2 NFKB1 NPNT NQO1 NR2F2 NTN4 OLR1 PAPSS2 PDK4 PECAM1 PHACTR2 PID1 PLSCR4 PPARA PPARD PPARG PRC1 PRICKLE2 PSAT1 PTPRB RELA RHOJ RNF144B RRAS RUNX1 SASH1 SELE SEMA5A SEMA6A SESN1 SFN SIRT1 SLC19A3 SLC2A1 SLC39A8 SLC50A1 SLC6A4 SLC7A5 SLIT2 SLIT3 SMAD4 SP1 SP2 SPOCK2 SPP1 SPTBN1 SRF STARD13 STAT6 SULF1 TACC1 TBX3 TCF21 TFAP2A TFCP2 TGFBR2 TGFBR3 TIMP3 TMOD1 TOP2A TP53 TSPAN18 TYMS VGLL3 VWF WASF3 WIF1 YBX1 ZFP36 ZNF385B
Column: jtd-12-05-1917.nxml--node_name

Paper: PMC7330310
